Paper: PMC12486558
Gene lists read by software from the paper's tables and supplementary files (Rummagene). Names were converted to human gene symbols, whatever the organism studied; row order is not kept.

Column: SC-016-D5SC06360D.nxml-Table_1-Unnamed_1
Genes (5): C6, C3, C4A, C2, C5
